Paper: PMC12313877
Source: Rummagene, which extracts columns of genes from supplementary tables. Genes are given as human symbols even where the study used another organism, and not in the table's order.

Column: 41598_2025_Article_4396.nxml-Table_3-Unnamed_0; 41598_2025_Article_4396.nxml-Table_4-Unnamed_0
Genes (10): ATP5PF, F10, F11, F12, F2, F3, F5, F7, F8, F9
